Gene lists read by software from the paper's tables and supplementary files (Rummagene). Names were converted to human gene symbols, whatever the organism studied; row order is not kept.

Genes (37): HAVCR2, CCR5, TNFRSF18, FOXP3, CSF1R, CXCR4, TNFRSF4, CD86, IDO2, STAT1, AXL, IL6, TIGIT, PDCD1LG2, CD28, CXCL9, VSIR, STAT3, CCR4, TGFB1, MTOR, CCR2, ICOS, PIK3CA, CD40, CXCL10, CD38, CXCR2, CD274, TDO2, ENTPD1, ICOSLG, CTLA4, CCR1, CD80, CD8A, AKT1
Column: main.nxml-Table_1-Immune_markers

Genes (13): CD80, CTLA4, CD38, CD274, ENTPD1, TGFB1, TIGIT, AXL, CD86, IDO1, PDCD1LG2, HAVCR2, VSIR
Column: mmc1.pdf-3-Factor

Genes (16): CXCR2, ICOSLG, STAT1, TNFRSF18, CCR2, TDO2, IL6, CD28, PIK3CA, IDO2, MTOR, AKT1, STAT3, CD40, CCR1, ICOS
Column: mmc1.pdf-4-Unnamed_0

Genes (8): CXCR4, CXCL9, CSF1R, CXCL10, CCR4, CCR5, FOXP3, CD8A
Column: mmc1.pdf-5-OX40

Paper: PMC11022045
